Gene lists read by software from the paper's tables and supplementary files (Rummagene). Names were converted to human gene symbols, whatever the organism studied; row order is not kept.

Genes (5): GAPDH RUNX1 RUNX2 RUNX3 VEGFA
Column: mmc1.docx-1-Supplementary_Table_2_The_sequences_of_gene_primers_used_in_qRT-PCR_analysis

Paper: PMC12856990
